Paper: PMC2988769
Source: Rummagene, which extracts columns of genes from supplementary tables. Genes are given as human symbols even where the study used another organism, and not in the table's order.

Column: 1471-2180-10-275.nxml--Unnamed_2
Caption: All pathogens induced a common set of 66 upregulated and 3**2**  List of commonly downregulated genes for all pathogensSymbolDDX28BAG5WDR5BZNF436FEM1BFADDCEBPAZNF482MGC9084LOC51058NAT5PSMD12TLR1FBXL3ARRDC3PHF13HEABZNF175CNOFLJ23506ZNF624ZNF20TXNDC5ZNF319FLJ38663LY64CBR3SOCS5CGRRF1PEX11BWDR10CCNG2
Genes (27): IFT122, WDR5B, ZNF20, ARRDC3, CD180, FBXL3, CEBPA, SOCS5, PHF13, TLR1, TXNDC5, CBR3, ZNF319, FEM1B, PSMD12, BLOC1S4, ZNF175, FADD, BAG5, CCNG2, PEX11B, ZNF436, DDX28, ZBTB6, ZNF624, CLP1, CGRRF1

Column: 1471-2180-10-275-S13.XLS-Commonly-Upregulated-Gene_Symbol
Caption: regulated genes sorted by Gene Ontology (GO) are available as additional file (Additional file **13**)  Additional file 13Excel work sheet S1. Differentially expressed genes by all three pathogens with GO grouping  Click here for file
Genes (63): HSD11B1, CKS2, ITIH1, PAM16, ALDH4A1, SLC2A3, ATP1B1, RHCG, TUBGCP6, RAF1, LRRC32, CLDN1, PDE4B, RAB20, ST8SIA1, APBB3, PLA1A, SLC22A14, HOXA5, HES1, AKAP12, EGR3, LGTN, DCBLD2, HES4, TLN2, SLC25A20, JUN, CSRP2, RGS16, SOD2, SIDT1, SLC19A2, CD248, IL23A, H2AB3, DIO3, RNF8, MAP3K4, NLRP2, CCL14, SOCS3, ACTR1B, CLCF1, DUSP4, VEGFA, SNAPC1, SPP1, NFKB1, RAPGEF3, FLT3, TXNRD3, TNFSF14, CCL8, RTP4, RHBDL1, SLC2A6, MYBBP1A, CLBA1, TEAD1, ADORA2B, ZEB1, EDN1

Column: 1471-2180-10-275-S13.XLS-Commonly-Downregulated-Gene_Symbol
Genes (30): ZNF319, SOCS5, ZNF175, CCNG2, DDX28, CBR3, BLOC1S4, CD180, FADD, CGRRF1, PHF13, MTRFR, ZNF671, FEM1B, ARRDC3, TLR1, ZNF691, ZNF436, FBXL3, ZNF624, BLOC1S5, METTL18, PSMD12, CEBPA, BAG5, CLP1, ZNF20, ZBTB6, PEX11B, WDR5B

Column: 1471-2180-10-275-S13.XLS-Commonly_Up_-GO_Classified-Unnamed_2
Genes (43): VEGFA, NLRP2, ZEB1, RAPGEF3, CLCF1, ADORA2B, RHCG, HOXA5, SLC19A2, SOD2, RNF8, DIO3, CCL14, SLC2A3, RAF1, HSD11B1, APBB3, FLT3, SLC25A20, ST8SIA1, IL23A, ATP1B1, SLC22A14, JUN, CLDN1, SLC2A6, TXNRD3, EDN1, DCBLD2, RAB20, PAM16, ITIH1, HES1, DUSP4, TNFSF14, SOCS3, SPP1, CSRP2, MAP3K4, TEAD1, CKS2, CCL8, NFKB1

Column: 1471-2180-10-275-S13.XLS-Commonly_Down-_GO_Classified-Unnamed_2
Genes (15): ZNF436, ZNF175, BLOC1S4, WDR5B, FEM1B, SOCS5, ZNF624, FBXL3, ZBTB6, PSMD12, ZNF319, CEBPA, BLOC1S5, ZNF671, ZNF20
